Paper: PMC9479443
Gene lists read by software from the paper's tables and supplementary files (Rummagene). Names were converted to human gene symbols, whatever the organism studied; row order is not kept.

Column: 13020_2022_664_MOESM1_ESM.docx-0-Name; 13020_2022_664_MOESM1_ESM.docx-0-Shared_name
Caption: base peak chromatograms (BPCs) of the six tea samples are shown in Additional file **1**  Additional file 1: Table S1. The core targets of yellow tea for the treatment of hyperuricaemia. Figure S1. Representative base peak chromatogram (BPCs) of (a) green tea, (b) yellow tea, (c) black tea, (d) cyan tea, (e) white tea, and (f) red tea in negative ion mode
Genes (22): MYC, CASP8, VEGFA, RELA, SAA1, TNF, APOE, NLRP3, MMP3, IL1B, SIRT1, IL10, STAT3, CAT, PPARG, EDN1, CRP, CCL2, IL6, CASP3, PPARA, CXCL8
